Paper: PMC8189279
Gene lists read by software from the paper's tables and supplementary files (Rummagene). Names were converted to human gene symbols, whatever the organism studied; row order is not kept.

Column: 13195_2021_850_MOESM3_ESM.xlsx-HGMD-Gene_Symbol
Caption: the literature. The details of these neurological disease genes can be found in Table S**2**  Additional file 3: Table S2. Neurological diseases-associated genes/proteins
Genes (234): ABCA7 ABCB1 ACMSD ADH1C AFF4 AFG3L2 ALAD ALS2 ANG ANKRD11 ANO10 APBB1 APEX1 APP APTX ARHGEF28 ASAH1 ASCL1 ATG5 ATG7 ATP13A2 ATRNL1 ATXN1 ATXN10 ATXN2 ATXN7 ATXN8 BDNF BEAN1 BICD2 BSCL2 C9orf72 CACNA1A CD33 CDH13 CDKL5 CHCHD10 CHCHD2 CHD7 CHD8 CHGB CHMP2B CHRNA4 CHRNA7 CHRNB3 CLN3 CLN5 CLN6 CLN8 CNOT1 CNTN4 COL19A1 COQ2 CR1 CRYM CTSD CYP2D6 DAO DBH DCTN1 DMD DNAJC13 DNAJC5 DNMT1 DPYSL3 DRD4 DYNC1H1 EEF1D EEF2 EIF4G1 ELOVL4 ELOVL5 EPHA4 ERBB4 EWSR1 EXOSC8 FBXO38 FBXO7 FGF14 FGF20 FIG4 FMR1 FTH1 FUS GAK GARS1 GBA1 GCH1 GIGYF2 GJB1 GLA GLE1 GLUD2 GPHN GRIN2A GRN GSK3B HLA-DRA HMOX2 HNRNPA1 HNRNPA2B1 HNRNPD HSPA1A HSPA9 HSPB1 HTRA2 IGHMBP2 IL1B ITM2B ITPR1 JARID2 KCNC3 KCND3 KCTD7 KIFAP3 L1CAM LAMP2 LAS1L LMNA LRRK1 LRRK2 LUM MAOB MAPT MATR3 MECP2 MEF2C MFSD8 MTX1 NAIP NDUFV2 NEDD9 NEFH NEFM NIPA1 NME8 NOP56 NPC1 NPC2 NQO2 NR4A2 NRXN1 OPTN OTUD4 P4HB PACRG PARK7 PARL PDIA3 PDYN PFN1 PGM3 PINK1 PITX3 PLA2G6 PLD3 PLXNA4 POLG PON1 PON2 PON3 PPP2R2B PPT1 PRKAR1B PRKCG PRKN PRNP PRPH PSEN1 PSEN2 PTK2B RAB29 RNF216 SCN1A SERPINI1 SETX SGCE SHANK3 SIGMAR1 SIRT1 SLC41A1 SLC6A3 SMN1 SMN2 SMPD1 SNCA SNCAIP SNCB SOD1 SORL1 SPAST SPG11 SPTBN2 SQSTM1 SRCAP SS18L1 SYK SYT1 SYT14 TAF15 TARDBP TBC1D24 TBK1 TBP TDP1 TGM6 TMEM106B TMEM240 TNFSF14 TOP3B TPP1 TREM2 TRPM2 TRPV4 TTBK2 TTC19 TTI2 TUBA4A TWNK UBA1 UBQLN2 UCHL1 USP24 VAPB VCP VEGFA VLDLR VPS35 VRK1 YWHAE ZFYVE26 ZNF407 ZNF512B ZNF778

Column: 13195_2021_850_MOESM3_ESM.xlsx-AD-AD_seed
Caption: the literature. The details of these neurological disease genes can be found in Table S**2**  Additional file 3: Table S2. Neurological diseases-associated genes/proteins
Genes (140): A2M ABCA7 ABI3 ACHE ADAM10 ADAM17 ADIPOQ AGER AKAP9 ALOX5 APH1A APH1B APOE APP ATP7B BACE1 BCHE BDNF BECN1 BIN1 BRCA1 C9orf72 CALHM1 CASS4 CCR2 CD2AP CD33 CDH2 CDK5 CDK5R1 CELF1 CHAT CHMP2B CLU CNGA2 CNR1 CR1 CRMP1 CSNK1D CSNK1E CTSD CX3CR1 CYFIP2 CYP19A1 CYP46A1 DAPK1 DSG2 DYRK1A ECHDC3 EPHA1 EPHA5 EPHA6 EPHB2 ESR2 FCGR2A FERMT2 FYN GPR84 GRIN1 GRIN2B GRM5 GRN GSAP GSK3B HDAC6 HFE HLA-DRB1 HS3ST1 IDE IKBKB IL10 IL18 IL1B IL33 INPP5D LRP1 LRP6 MAOB MAPK14 MAPT MEF2C MME MPO MS4A4E MS4A6A MSR1 NCSTN NFE2L2 NLRP3 NME8 NOS1 NPHP1 NRBF2 NUAK1 OGG1 OLR1 PDLIM3 PICALM PIN1 PLAU PLCG2 PLD3 PLXNA4 PPARA PPP2CA PPP4R3A PSEN1 PSEN2 PSENEN PTK2B PTPRC RTN3 RYR2 S100A9 SCIMP SERPINA3 SGMS1 SH3RF3 SIGMAR1 SIRT1 SLC24A4 SLC2A1 SLC6A4 SMPD3 SNCA SNX25 SOD1 SORBS2 SORL1 SQSTM1 SUMO1 SYK TGFB1 TOMM40 TREM2 TRIP4 TYROBP UNC5C VLDLR ZCWPW1

Column: 13195_2021_850_MOESM3_ESM.xlsx-AD-Amyloid-seed
Caption: the literature. The details of these neurological disease genes can be found in Table S**2**  Additional file 3: Table S2. Neurological diseases-associated genes/proteins
Genes (47): ABCA7 ADIPOQ AGER APH1B APOE APP BACE1 BECN1 BRCA1 CD2AP CD33 CR1 CSNK1E CYFIP2 DYRK1A EPHB2 FYN GPR84 GRM5 GSAP GSK3B IDE IKBKB IL10 IL18 LRP1 LRP6 MAPK14 MAPT MME MSR1 NFE2L2 NLRP3 NRBF2 PPP2CA PSEN1 PTPRC RTN3 S100A9 SERPINA3 SMPD3 SNCA SORL1 SUMO1 SYK TGFB1 TREM2

Column: 13195_2021_850_MOESM3_ESM.xlsx-AD-Tau-seed
Caption: the literature. The details of these neurological disease genes can be found in Table S**2**  Additional file 3: Table S2. Neurological diseases-associated genes/proteins
Genes (23): ADIPOQ ALOX5 APOE APP BIN1 CDK5 CSNK1D CYFIP2 DAPK1 FYN GRN GSK3B HDAC6 IL33 MAPT NFE2L2 PPP2CA SERPINA3 SMPD3 SQSTM1 SYK TREM2 TYROBP

Column: 13195_2021_850_MOESM3_ESM.xlsx-AD-AD_risk_GWAS
Caption: the literature. The details of these neurological disease genes can be found in Table S**2**  Additional file 3: Table S2. Neurological diseases-associated genes/proteins
Genes (103): ADAM10 ADRA2A AKAP13 APOE ARHGAP5 ARID1B ARID5B ASH2L ATP1B1 ATXN3 AURKA BRSK1 C1QBP CASP1 CD2AP CD33 CD34 CDK1 CELF2 CHRNA7 CNTN5 CNTNAP2 CPEB4 DGKD DIO2 EGF EGLN3 ELMO1 EPHA5 ERCC3 ESR1 FGA FLNB FOXO3 FREM2 FZD4 GDI2 GPC6 GPRC5B HEY1 HMBOX1 HSD17B4 ITGA2 ITGAV ITPR3 LITAF LRP2 MAF MAPK1 MEF2C MS4A2 NCOA2 NDRG1 NEDD4L NFKB1 NFYA NOS1 NR1I3 NUCLEOLIN NUP85 PAK1 PARVA PCDH11X PDCD6IP PDPN PGF PHB1 PILRA POU5F1 PPIB PPP1CC PRKAA2 PSMA8 PSMB9 PSMC3 PSMC5 PSMC6 PSMD6 PTK2B PYCARD QKI RAC1 RIMS1 RPL24 RPL30 RPL7 RUNX1 SEMA3A SLC7A5 SMARCA2 SND1 SORL1 SPPL2A SRSF1 STK11 TMPRSS15 TNFAIP3 TNKS TTR UBA52 WDR1 ZRANB2 ZYX

Column: 13195_2021_850_MOESM4_ESM.xlsx-Blood_marker-RAB7A
Caption: and CSF protein markers from previous studies [45–47], which included 29 blood markers and **3**  Additional file 4: Table S3. Alzheimer’s disease markers and their expressions
Genes (28): APOE ARSB BACE1 FCGR1A FOXO3 GAP43 GSK3B GSTM3 GUSB IGF1 ITPKB KIDINS220 MAPT NEFL NKTR NPC2 NPTX2 PER1 PSEN1 PTGS2 RGS10 RHEB SERTAD3 TGFB1 THRA TREM2 UBE2I UBE2L3

Column: 13195_2021_850_MOESM4_ESM.xlsx-CSF_marker-ACE
Caption: and CSF protein markers from previous studies [45–47], which included 29 blood markers and **3**  Additional file 4: Table S3. Alzheimer’s disease markers and their expressions
Genes (30): APOE AXL C1QA C1QB C1QC CD40 CHGA CLU CRP CSF1 CST3 CXCL10 F3 FABP3 FGF4 FLT1 HBEGF HGF IL3 MIF MMP3 OLR1 SPP1 TFF3 TGFA TIMP1 TNFRSF1B TREM2 VCAM1 VEGFA

Column: 13195_2021_850_MOESM4_ESM.xlsx-Blood_marker_result-Unnamed_0
Caption: and CSF protein markers from previous studies [45–47], which included 29 blood markers and **3**  Additional file 4: Table S3. Alzheimer’s disease markers and their expressions
Genes (29): APOE ARSB BACE1 FCGR1A FOXO3 GAP43 GSK3B GSTM3 GUSB IGF1 ITPKB KIDINS220 MAPT NEFL NKTR NPC2 NPTX2 PER1 PSEN1 PTGS2 RAB7A RGS10 RHEB SERTAD3 TGFB1 THRA TREM2 UBE2I UBE2L3

Column: 13195_2021_850_MOESM4_ESM.xlsx-CSF_marker_result-Unnamed_0
Caption: and CSF protein markers from previous studies [45–47], which included 29 blood markers and **3**  Additional file 4: Table S3. Alzheimer’s disease markers and their expressions
Genes (31): ACE APOE AXL C1QA C1QB C1QC CD40 CHGA CLU CRP CSF1 CST3 CXCL10 F3 FABP3 FGF4 FLT1 HBEGF HGF IL3 MIF MMP3 OLR1 SPP1 TFF3 TGFA TIMP1 TNFRSF1B TREM2 VCAM1 VEGFA

Column: 13195_2021_850_MOESM6_ESM.xlsx-Node-Symbol
Caption: Here, we discuss several markers that may have important roles in COVID-19-associated AD (Table S**5**)  Additional file 6: Table S5. Raw data and network analysis results of the nodes in Fig. 2b
Genes (696): A2M AATF ABCB7 ABHD12 ABI3 ABLIM1 ACADL ACE ACHE ACOT8 ACOT9 ACSL3 ADAM10 ADAM17 ADAMTS1 ADIPOQ AGER AGK AKAP17A AKAP8 AKAP9 ALDH7A1 ALDH9A1 ALG8 ALOX5 AMBRA1 AMFR AP2A2 AP2M1 AP3B1 APH1A APH1B APOE APP APPBP2 ARF6 ARL6IP6 ARMCX3 ARNT ASCC1 ASCC2 ASCC3 ATAD3B ATL3 ATP1B1 ATP2B1 ATP2B4 ATP6AP1 ATP6AP2 ATP6V1A ATP6V1B2 ATP6V1G1 ATP7B AXL B4GAT1 BACE1 BAG3 BAG5 BAG6 BCKDK BCL2 BCL2A1 BCL2L1 BCS1L BDNF BECN1 BIN1 BMS1 BRAT1 BRCA1 BRD4 BSG BTF3 BZW2 C10orf88 C1QA C1QBP C3 CALR CAMLG CAPN1 CASS4 CAV1 CCAR1 CCDC22 CCDC86 CCR2 CD209 CD2AP CD33 CD40 CD9 CDH2 CDK5 CDK5R1 CDK5RAP2 CEBPZ CELF1 CENPF CEP128 CEP135 CEP170 CEP250 CEP290 CEP350 CEP43 CEP55 CEP72 CHEK2 CHMP2A CHMP2B CHPF CISD3 CIT CLEC4M CLIP4 CLU CMSS1 CNGA2 CNTRL COMMD1 COMMD3 COMT COPG2 CPSF3 CRMP1 CRP CSDE1 CSF1 CSNK1D CSNK1E CSNK2A1 CSNK2A2 CSNK2B CST3 CTSB CTSD CTSL CUL2 CUX1 CWC27 CXCL10 CYB5B CYB5R3 CYFIP2 CYP19A1 DAD1 DAP3 DAPK1 DCAF7 DCTN2 DCTPP1 DDAH2 DDB1 DDX10 DDX21 DDX5 DICER1 DNAJB1 DNAJB4 DNAJB9 DNAJC1 DNAJC19 DNMT1 DNPEP DOCK6 DPP4 DSG2 DYM DYRK1A EBNA1BP2 ECSIT EEF1A1 EIF3A EIF3B EIF3C EIF3D EIF3E EIF3F EIF3G EIF3H EIF3I EIF3K EIF3L EIF3M EIF4E2 EIF4H ELOB ELOC EMC2 EMILIN3 EPHA1 EPHA5 EPHB2 ERC1 ERCC3 ERMP1 ERO1B ERP44 ESR2 ESS2 ETFA EXOSC1 EXOSC3 EXOSC8 F3 FABP3 FADS2 FANCD2 FANCI FASTKD5 FBN1 FBN2 FBXL12 FCGR2A FERMT2 FGF4 FHL2 FHL3 FKBP1A FKBP7 FLII FLT1 FOXO3 FOXRED2 FTSJ3 FUCA2 FURIN FXR1 FXR2 FYCO1 FYN G3BP1 G3BP2 GAP43 GARS1 GCC1 GCC2 GCN1 GDF15 GDPD1 GFER GIGYF2 GIPC1 GNB1 GNL2 GOLGA2 GOLGA3 GOLGA7 GOLGB1 GORASP1 GPAA1 GPHN GPR84 GRIN1 GRIN2B GRIPAP1 GRN GSAP GSK3A GSK3B GSN GSPT1 GSTM3 GTF2F2 GTSE1 GUSB HBEGF HDAC2 HDAC6 HEATR1 HEATR3 HEATR6 HERC2 HFE HGF HGS HLA-DRB1 HMOX1 HNRNPA1 HS2ST1 HSD17B4 HYLS1 HYOU1 IARS2 IDE IFITM3 IFNAR1 IGF1 IGF2R IKBKB IL10 IL17RA IL3 IL33 IMP4 IMPDH2 INHBE INTS2 INTS4 INTS6 INTS6L IPO13 IPO7 IPO8 IRF3 ITGB1 ITPKB JUN KANK2 KEAP1 KIDINS220 KPNA1 KPNA2 KPNA3 KPNA4 KPNA6 LAP3 LARP1 LARP7 LAS1L LATS1 LETMD1 LGALS1 LIMCH1 LMAN1 LMAN2L LOX LRCH3 LRP1 LRP6 LSM3 LTN1 MACROH2A2 MAP7 MAP7D1 MAPK1 MAPK14 MAPK3 MAPT MARCHF5 MARK1 MARK2 MARK3 MAT2B MCL1 MDN1 MEF2C MEPCE METTL16 MIB1 MIF MKRN3 MME MMP3 MOCOS MOGS MON2 MOV10 MPHOSPH10 MPO MRE11 MRPL11 MRPL43 MRPS15 MRPS2 MRPS24 MRPS25 MRPS27 MRPS31 MRPS5 MRPS9 MTCH1 MTMR3 MTOR MTREX MTX1 MYCBP2 MYH14 MYH9 MYL6B MYO18A MYO5A MYO6 NCLN NCSTN NDFIP2 NDUFA10 NEFL NENF NFE2L2 NGDN NGLY1 NHERF1 NIN NINL NKTR NLRP3 NLRX1 NME1 NME4 NNT NOL6 NOS1 NPC2 NPHP1 NPTX1 NRBF2 NRP1 NSD2 NSF NSFL1C NUAK1 NUCLEOLIN NUP153 NUP210 NUP214 NUP50 NUP54 NUP58 NUP62 NUP88 NUP98 NUTF2 NVL OCIAD1 OFD1 OLA1 OS9 P4HB PABPC1 PABPC4 PAM16 PBXIP1 PCIF1 PCM1 PCNT PCYOX1 PDE4DIP PDIA4 PDK1 PDLIM3 PDZD11 PER1 PEX19 PHB1 PIBF1 PICALM PICK1 PIGG PIGO PIN1 PITRM1 PKP2 PLAA PLAT PLAU PLCG2 PLD3 PLEKHF2 PLOD1 PMPCA PMPCB POLA1 POLA2 POLD1 POLDIP2 PPARA PPIA PPIH PPIL3 PPM1A PPP1CA PPP1R12B PPP1R7 PPP2CA PPP2R1A PPP2R2A PPP4R3A PPT1 PRKACA PRKAR1A PRKAR2A PRKAR2B PRKRA PRMT2IP PRRC2B PSEN1 PSEN2 PSENEN PSMA2 PSMC4 PSMD9 PTGES2 PTGS2 PTK2B PTPRC PUM3 PUSL1 QSOX2 QTRT1 RAB10 RAB14 RAB1A RAB2A RAB5C RAB7A RAB8A RAD23B RAD50 RALA RANBP10 RANBP9 RBM28 RBMS1 RBX1 RCBTB1 RDX REEP5 RETSAT RGS10 RHEB RHOA RIPK1 RMND5A RNF41 RNPC3 RPL36 RPS20 RRP7A RRS1 RSL1D1 RTKN RTN3 RTN4 RYR2 S100A9 SAAL1 SAE1 SAV1 SCAP SCARB1 SCCPDH SDF2 SELENOS SEMA4F SERPINA3 SERPING1 SERTAD3 SFTPD SGMS1 SGTA SIGMAR1 SIRT1 SIRT5 SKP2 SLC1A3 SLC27A2 SLC27A4 SLC2A1 SLC30A7 SLC39A6 SLC6A4 SMAD2 SMOC1 SMPD3 SNAPIN SNCA SND1 SNIP1 SNX25 SOD1 SORBS2 SORL1 SPART SPATS2 SPP1 SQSTM1 SRP19 SRP72 SSX2IP STAT3 STC2 STIM1 STK3 STK4 STOM STOML2 STRN3 STT3B STUB1 SUMF2 SUMO1 SURF6 SYK TBC1D15 TBK1 TBL3 TCF12 TCF3 TELO2 TERF1 TES TFF3 TFG TFRC TGFA TGFB1 TGS1 THRA TIMM29 TIMP1 TLE1 TLE3 TLE5 TM9SF1 TMEM43 TMEM97 TMPRSS11B TMPRSS2 TNFRSF1B TNPO2 TNPO3 TNRC6B TOLLIP TOM1 TOM1L2 TOMM40 TOMM70 TOR1A TP53 TPM1 TPM4 TPP2 TRAF7 TRAPPC5 TRIM3 TRIM4 TRIM59 TRIM9 TRIP4 TRMT2A TTI1 TUBA4A TUBB2A TUBB4A TUBB6 TUBGCP2 TUBGCP3 TUT7 TXNRD1 UBAP2 UBAP2L UBE2I UBE2L3 UBE3A UBE3C UBL4A UBR4 UBR5 UGGT1 UGGT2 UNK UPF1 UQCC1 URB1 USP25 USP54 USP7 UTP11 UTP20 VAMP8 VCAM1 VCP VEGFA VKORC1 VPS11 VPS39 WASHC4 WDR36 WDR89 WLS XPNPEP3 XPO1 XPO4 YBX3 YIF1A ZBTB16 ZC3H18 ZDHHC5 ZFR ZMYM1 ZNF346 ZNF746 ZNRD2 ZWINT
